Paper: PMC7793929
Source: Rummagene, which extracts columns of genes from supplementary tables. Genes are given as human symbols even where the study used another organism, and not in the table's order.

Column: Table_1.XLSX-Table_S1-Unnamed_3
Caption: 2−ΔCt using glyceraldehyde 3-phosphate dehydrogenase (GAPDH) as a reference gene. Primers are listed in **Supplementary Table 4**  Click here for additional data file
Genes (254): EGFR, EGF, MAPK3, CHRM1, NR1I3, MAPK1, HSPB1, MMP3, HMGCR, MGAM, NFE2L2, IKBKB, NOX5, SULT1E1, VCAM1, CHRNA2, TOP1, CYCS, SLC6A4, CD14, ADRB1, CXCL10, ACP3, SLPI, PCNA, NR1I2, CAT, PRKCA, RUNX2, APOD, AHSA1, AKR1C1, CASP7, CLDN4, GJA1, CAV1, COL3A1, PGR, ABCG2, ACACA, RELA, POR, RASSF1, ATP5F1B, MT-ND6, CCND1, MMP2, DUOX2, GSR, GRIA2, MPO, MAOA, C1QB, IGF2, ODC1, AKT1, XIAP, CREB1, FASN, IGFBP3, ADCY2, FOSL1, NOS3, MAPK10, HTR3A, CHUK, ALB, CDK4, PRKCB, EIF6, RXRA, CCNB1, AHR, CES1, FSD1, PTGS1, CASP3, CA2, CRP, STAT3, ALOX5, HSPA5, NPEPPS, RXRB, BCL2L1, GABRA1, GSTM1, TIMP1, PLA2G4A, CTRB1, CYP1A1, ABAT, FOSL2, SLC6A2, SOAT2, ELK1, NCOA1, NFATC1, NR3C2, MAOB, IL1B, ADRB2, IRF1, PPP3CA, BAX, TYR, NFKBIA, HK2, TNFSF15, HMOX1, ADH1B, AR, PTGS2, AKR1B1, ABCC1, BACE1, GSTP1, DCAF5, ADRA1B, PON1, PPARA, CCL2, OPRD1, SOAT1, F3, IL4, PKIA, CYP1A2, ESR1, EPHB2, NR3C1, SOD1, CASP8, OPRM1, MAPK8, CDK2, TOP2A, RUNX1T1, CASP9, SLC6A3, HIF1A, BBC3, PTGES, TP63, CXCL11, MMP9, SLC2A4, PPARD, CDK1, CCNA2, PCOLCE, AKR1C3, EGLN1, PARP1, FASLG, HAS2, LDLR, CDKN1A, MAP2, IL2, JUN, CXCL2, CHEK1, PPARG, NOS2, BCL2, IL6, IL10RB, SCN5A, LBP, NCF1, MET, ICAM1, SELE, BIRC5, CYP19A1, E2F1, E2F2, VEGFA, TEP1, HSF1, PTGER3, GOT1, MMP1, ERBB2, ADRA1A, APP, OLR1, PLB1, FOS, TDRD7, CHEK2, STAT1, PLAU, RAF1, CALM1, KDR, LTA4H, ADRA2A, CTSD, HSD3B1, APOB, CYP1B1, CHRM2, NCOA2, BAD, INSRR, MYC, PLAT, KCNH2, MDM2, THBD, CD163, ERBB3, ALOX12, PDE10A, HSP90AA1, COL1A1, PRSS1, GSTM2, CD40LG, GSK3B, CTNNB1, MMP10, SREBF1, DIO1, ACHE, MAPK14, PYGM, F7, ADH1C, IFNGR1, MTTP, PRKCD, CHRM3, CHRM5, CYP3A4, RB1, FABP5, PSMD3, DPP4, SPP1, SERPINE1, ESR2, IL1A, CHRM4, HSD3B2, MCL1, NUF2, DRD1, RASA1, ADRA1D, NQO1, UGT1A1

Column: Table_1.XLSX-Table_S2-Table_S2_ASCVD-related_therapeutic_targets
Caption: 2−ΔCt using glyceraldehyde 3-phosphate dehydrogenase (GAPDH) as a reference gene. Primers are listed in **Supplementary Table 4**  Click here for additional data file
Genes (615): MYLIP, CDCA3, MMP12, CTSD, TIMP1, IGFBP3, MDH2, CRP, ERP29, HSP90B1, TSPAN2, GSTA2, MAPK9, GFPT2, HIF1A, ATP10A, CYP4F2, PITPNC1, EEF1A1, CASP7, AP2B1, TNFSF10, PRKCA, PER1, PKP2, ITGB1, CALR, MAOB, SERPINH1, HSP90AA1, CXCR2, ALOX5AP, SREBF1, SERPINA6, UCP2, ABCC1, IL11, IGF1, ABCB1, S100A9, RFC1, IRF1, BCL2L1, KCNK3, DNM1L, COX5A, GADD45A, VIM, HP1BP3, CYBA, TNFRSF11B, TP53, COL1A2, PRPF8, MMP9, CD40, LEPR, MYC, NDUFAF5, LTBR, XPO5, CDKN1B, GSTM1, ASNS, LTBP1, FN1, HSPA5, ACHE, FDFT1, NR1I2, HMGCS1, SNCA, DLC1, CDK6, BMP2, IL10, MMP3, HMGB1, B2M, CES1, ADGRA1, EDNRB, TAC1, KIF6, CDKN1A, LPL, AGT, ACAD11, AIFM1, SDHB, GPT, BAK1, HBA1, EDN1, NPPA, PSMC6, MAPK8, JUN, NOS1, F2, PRKCD, ITGAV, NCF1, CYP3A43, GCLC, BID, P2RY1, BMP8A, PPARA, CYP3A4, SGMS1, S100A11, MR1, PLAU, ALOX5, CAVIN2, FOXO3, POR, OXT, IL2, SOCS2, ABCC2, PTEN, IGFBP2, CREB1, CASP3, NR1H4, SRC, PUS1, SOD3, TIMP2, SMOX, A2M, GART, ILK, WNT2B, TGFB2, KCNMB1, HEMK2, STAT4, CROT, NDRG2, DNMT1, RGS7, SRSF11, F2R, DNAJB6, MMP2, IL1B, CALCA, CD44, SLC8A1, HGF, PCNA, MCF2L, F12, UGT1A1, CXCL5, EIF2S1, FSTL5, ADH1B, PEAR1, RUNX2, SOD1, GJA1, VDR, MDM2, UGT2B7, LIG1, NFKBIA, CKAP4, BLMH, EDNRA, ID2, STAT1, PDCD10, CDKN2B, SLPI, DDIT4, CD74, HSF1, PLAUR, HDAC9, CYP1A2, NGF, PRF1, PDE3A, MAPK14, CXCL8, AGER, ZBTB20, LCAT, APOE, BAX, NOX4, XBP1, CDC42, CYP2E1, PECAM1, SELP, CD68, BIRC5, NOS3, LHB, PLA2G6, IL12A, ELOVL5, FGF21, TXNRD1, BDKRB2, S100A5, CHRNA3, SRXN1, ADRB3, JUNB, KDR, SLC22A2, HNRNPA1, PRKCH, TGFBR2, CCNE1, NPPB, EEF1G, AGTR1, PDLIM1, RHOA, SP1, CDK2, FCAMR, SLCO4A1, TJP1, ATG101, CCL11, F13A1, EPHA2, SPHK2, ATP2B1, CAMK2A, VEGFA, CTNNB1, MT1A, SGK1, RPS6, CCND1, KCNH2, TH, NR1H3, ITGAM, ADM, FOXO1, HIGD1A, SLC14A2, CASP8, ITGB3, SERPINA3, FGA, NUPR1, IL13, PRL, ICAM1, RELA, PLD1, IL6ST, ABCA1, CAPN2, PSMA3, BDNF, PTGS2, HADH, UCP1, CRH, PAOX, SH3PXD2A, ANK2, RAMP1, SIRT1, MFN2, FSHB, MYH7, SLC17A1, LOXL2, CDK4, GOLGA3, FPR2, S100A8, CPT1A, RAC1, TGFB1, NFKB1, MMP10, ANKRD1, LPA, SH2B3, NFE2L2, GSTM4, OGDH, IKBKB, GPR17, RPL32, MX1, VASP, MAP2K1, ALDOA, TFRC, PPARG, AVP, NCF2, CEBPA, GSTA4, TBC1D10B, CCL5, RGS4, GCG, ALDH1L1, MMP13, ABCC3, LY9, ZCCHC14, SPP1, FOS, CP, CASP1, ADORA1, TAP2, PIGR, ABO, SLC22A5, RPS6KB1, STAT3, PVR, ADRA1B, ASIC3, NOS2, CTSB, F3, PAX6, TNFAIP6, ESR1, FKBP1B, AREG, ERBIN, HTR4, LRCH1, FOSB, GSN, ASS1, CEBPB, GCLM, TLR4, LITAF, CYBB, GSTP1, BCL2, ADAMTS1, TNFRSF1A, HSPD1, TNF, ADRB1, FASN, PDIA3, IL4, STAR, ACE, USP5, PRKAA1, EPO, PARL, NKX2-5, DDX17, CDKN2A, PPBP, PLA2G7, CLU, ULK1, ACACA, SLC22A1, VCAM1, HMOX1, FGFR4, GPX1, GSTT1, PIK3R1, FAM185A, SLC22A3, PLS3, BECN1, VWF, NAA20, NSRP1, IFNG, FGFBP1, KRT15, VKORC1, GNB3, SOD2, GP6, FASLG, SLC25A5, ATP2A2, BDKRB1, ITGA2, CFLAR, PARP1, SERPINE1, FAS, AHR, SERPINE2, SLC25A24, NRP1, NR3C1, ATF3, HTRA2, MMP1, HMGCR, PPP1R15A, GDF15, SORL1, APOB, FADS2, POU1F1, SERPINB6, CCND3, XDH, PRKAA2, THBS1, SLC47A1, DUSP5, RAN, CXCR4, APOA1, CDK1, NPY, ARG1, SHMT1, ACACB, MTA1, MTHFR, SLC2A4, GPX2, GAL, SLCO1B1, VCL, DDIT3, ODC1, DND1, HSPA1A, CYP2C8, KL, IL6, PCSK9, MTTP, SLC22A12, CFH, IL12B, SDS, CYP2J2, H2BC18, FSIP1, XPA, ATP6V0D1, INS, EZR, OSGIN1, SERPINB5, MAPK1, MAPK3, SLC5A1, F5, CYP24A1, CCL7, PLA2G4A, CCNB1, SCD, PRKCB, CXCL2, ADRB2, ABCC4, NQO1, CD14, CD86, CASP6, GK, COL3A1, ACO2, IBA57, CXCL10, CD40LG, GATM, CYP3A5, PDGFRB, CPT2, ERCC5, CAPNS1, PECR, CCL2, CYP2B6, COL4A2, S100A6, IRS1, RYR1, FGF2, TNFRSF10B, APCS, CDH1, CYP1B1, B4GALT2, CYP2C19, FOXF2, CYP2C9, KCNK5, GNAS, SLC2A1, ADIPOQ, PTK2, PDGFB, RB1, ITGA2B, IL2RB, CTTN, REN, SCARB1, IL1A, TIMM50, FOSL1, TLR10, GSR, MTOR, TF, ACTB, SQSTM1, PPARGC1A, C3, IL18, CXCR3, IL1RN, DGAT1, GSK3B, FABP4, LDLR, PKM, CXCL1, MAOA, MPO, PSMD14, TBX3, ALB, ATP1A1, PCK1, PTGS1, SMAD3, SELE, POMC, HNF1A, TCIRG1, PON1, BAD, EIF4EBP1, GRK4, CD177, ADCY9, LIF, ATP5F1B, APP, GAST, RACK1, ZFHX3, GFAP, CASP9, CYCS, PRDX6, HSPB1, CCNA2, DUSP1, CYP1A1, FCAR, CCL3, CASZ1, KCNIP1, CYP2D6, PITX2, CD36, LEP, E2F1, C9, IL1R2, IL22, NHERF1, HTRA1, CAV1, NFKBIZ, IL7R, AKT1, MGLL, CCN2, IL6R, ABCG2, EGR1, G6PD, ABCB11, CXCL12, CAT, EGFR, ACTA2, NOTCH3, SMAD2, PLAT, ECH1, CD151, PGK1, GABRA6, COL1A1, BGLAP, NRG1, ANGPTL4, COL6A3

Column: Table_1.XLSX-Table_S3-Unnamed_2
Caption: 2−ΔCt using glyceraldehyde 3-phosphate dehydrogenase (GAPDH) as a reference gene. Primers are listed in **Supplementary Table 4**  Click here for additional data file
Genes (575): PRP4K, CXCL2, ATM, TLR8, GYPA, USP12, SRRT, KCNJ15, SRRD, MYO5A, STRBP, GYPB, JAZF1, MSS51, MAP9, ZNF507, MASTL, NHLRC3, BLTP1, YBX3, CHKB, NSUN6, RB1CC1, ARIH2, ZNF83, TAF3, ING5, CEP44, DCAF16, TRIM58, MRS2, KRT1, XRCC5, CCDC88A, TRAF5, ARHGEF12, XAF1, ZNF677, NPRL3, TFRC, PTPRN2, BCL2L1, CRYZL1, XPO7, TTC14, CAPRIN2, AHSP, HIPK2, ARGLU1, SCAI, CUL4A, ANKRD13C, GPALPP1, HEXA, CCAR1, CENPV, TMEM267, PAPOLG, NFYB, PLCXD2, ICE1, FPR2, KIFC2, GSPT1, OSBPL3, SMIM7, DGKE, CR1L, C6orf62, HNRNPU, MIGA1, BEX2, RIOK1, YTHDC2, ZNF548, PTGS2, TIMM17A, SGSM2, NCAPD3, KLHL5, TMEM63A, WDR19, SLF2, GNL2, MPHOSPH9, IFT80, PCGF3, SMCHD1, FOXP1, DHFR2, MOSPD1, DCAF10, GPRIN3, CENATAC, SEPSECS, LUC7L, USP53, PLXDC1, NAA16, EDRF1, ZBTB20, METTL14, AGMAT, NKX1-1, BIRC6, MKLN1, THOC2, HMGN3, HP1BP3, OSBP2, METTL3, DSC2, RABEP2, DCUN1D1, USP47, MDN1, CAPN3, MED6, EZH2, GALK2, SCYL2, ZNF224, CSTF3, PCNX1, CRTC3, ADGRG3, SLC25A37, NAMPT, HINT3, SLC16A10, MUC8, EGFL7, TMEM63B, LRRN3, PRPF39, HBZ, TCF12, ZC3H12D, CCDC93, AQP9, UVSSA, FUBP1, TSPAN5, MTX3, CLC, MGAM, PLXNC1, PPA2, ANK1, LNPEP, DBF4, SUGP2, ST6GALNAC4, SNRPA1, E2F2, KLC3, PLPP5, ESF1, APOBEC3B, RBM15, MRPS14, STMN3, TNKS2, TXK, TNRC6C, ELL2, ASNS, LARP7, ENTPD4, RALB, SELENBP1, ANKRD11, SUN1, ZNHIT6, MPHOSPH10, HBM, SLC11A2, ACCS, GPRASP1, FAM193B, HMBOX1, ZNF439, CWC22, ZNF75D, LRIG2, TAF4B, SACS, PIGW, NIPAL2, CCDC66, SP5, INPP5B, EEF1AKMT2, MAPKAPK5, NOM1, DNAJC2, ASXL2, PLEK2, MSANTD2, ZNF621, ZNF721, IMMP1L, RBM39, SERPINB9, MAP4K5, SKIC3, ATR, RASGEF1A, THEM4, CIRBP, FKBP8, FLVCR1, RPRD1A, LATS1, NEMF, INPP5F, HNRNPA2B1, ZDHHC2, MBOAT2, SLC22A4, MTERF3, DGAT2, TBC1D4, CCDC91, SNRNP70, PLXNA1, POLH, TATDN1, PDZK1IP1, TNFRSF10A, ZNF260, VAMP1, ARHGAP5, NPHP3, AKAP8, NFATC2IP, ESPN, ANKMY2, FCRL1, CCDC186, SDR39U1, CSPP1, PLAG1, STRADB, TULP4, FRMD4A, RUNDC3A, N4BP2, RBBP6, TUBE1, ZFYVE28, RBM26, VPS13B, ARMCX5, PPP1R3E, CCNJL, ZNF827, PMS1, PCNX2, SFPQ, NSD1, KPNA2, ZHX2, TBC1D31, R3HDM4, CREBZF, AGBL3, MRPL42, ZMYM1, CAMK4, UPF3A, MMP9, LLPH, UPF3B, CEP192, SENP7, RBM6, SHTN1, HERC4, LRRC37B, SIN3A, TFEC, AGL, PTBP2, MTRF1, RNF182, TLR4, JMY, SP140L, MLLT3, EIF5B, SAMD9L, KPNA5, SMIM24, ILF3, DDX42, FANCL, TTC13, TCL1A, MYSM1, SOX15, RUFY3, ALDH8A1, TNFRSF10C, ZFP90, ARHGAP32, CLK4, ZC3H14, MDM4, NAPEPLD, TRMT11, DCLRE1C, RFXAP, MGA, TIA1, UBASH3A, HELLS, BRWD1, TOP2A, PAXBP1, SLC4A1, CD48, LEF1, ZNF292, SRSF11, RBM4, SPTBN1, PCGF5, MIMS2, ANAPC7, PCM1, PEX3, ATAD2B, NMT2, CYBRD1, ZNF529, SREK1, NFKBIZ, ODF2L, ARMH1, RANBP2, ZNF431, TASOR2, IFT25, ELK4, ZMYM2, HINT1, PSMB2, MRPS25, RBM41, NUP210, GK5, LRCH3, LUC7L3, C3orf38, ZNF493, DROSHA, PYROXD1, CDC42BPA, SCYL3, N4BP2L2, ANKRD12, HBQ1, METTL17, TUG1, NLRC5, LIG4, DMTN, CEP95, CFDP1, MS4A1, EPPK1, PNN, IGF2BP2, MTIF2, EIF3F, ALAS2, ZRANB2, GORAB, SMARCA2, HNRNPA3, FANCD2, CENPK, TMCC3, SUGT1, CA1, ABCA5, ZNF518A, SNCA, PTCH1, DEFA4, KLF12, GCNA, PGLYRP1, PPWD1, PDE7A, ZNF320, IL1R2, PGGHG, CHI3L1, DIS3L2, CLEC2D, NAA25, BAG1, MACF1, EFCAB7, TM2D1, ZNF652, ARID2, DDX18, SLC25A46, DNAJC10, MALT1, ZNF512B, MEF2A, MMP25, PTGR3, OFD1, TCP11L2, FNBP4, ALG13, LRRC40, SKP2, HBS1L, C5orf24, U2SURP, TXLNG, ANGEL2, GLUL, HAUS1, NKTR, TNRC6A, BBOF1, SMC3, ENPP7, GKAP1, KICS2, TRIM4, MTO1, HAUS3, USP9Y, KLF1, RILP, SESN3, KRT23, PARP15, GLMP, PIGC, TNS1, NAA40, PAIP1, PM20D2, CCNL2, FUNDC1, ZNF566, EEA1, ZMYM6, SNX14, GOLGA8A, ZER1, TTLL5, KCNJ2, EHD4, MON2, SLC7A6OS, ZNF302, EPB41, RRP15, GPATCH2, BTAF1, SUPT7L, BORCS5, RHOBTB3, OMA1, RHAG, ZNF33A, GYPC, DOCK9, ACER3, RNF157, ZNF682, RBBP4, FAM76B, CARNMT1, AFG3L2, GSDMB, CEP290, RSKR, SLC6A8, VPS13A, SETD2, VEGFA, TNFAIP6, MAN1C1, NANOG, NOL8, ZNF107, MANSC1, USPL1, TOP6BL, PPFIA1, NEK1, TTC39B, KRABD4, LSM8, IRAK3, CHD2, ALMS1, MYBL1, TTF2, RCBTB1, MYL4, IPO5, ZMAT1, GATAD1, METAP2, FYRD1, VPS13D, SETD5, DMXL1, ZDHHC6, REV3L, LPIN1, PI3, ENOSF1, RETREG1, INTS6L, NUP160, RSRP1, PNISR, PDE8A, BLNK, TBL1XR1, BPTF, NOP58, DDX52, CCNL1, PIK3C2A, JUN, LACTB2, CCDC14, IL13RA1, PABPC1L, ZMYND8, SLC33A1, PRMT2, SRSF10, RASGRP1, PABPN1, GPR20, MBOAT7, CYP4F3, YIPF4, ZNF207, OAZ2, MEGF6, PRSS33, TGOLN2, MME, HAUS6, ELAPOR1, TRMT61B, KTN1, ATP5F1C, PRKD3, PRKAA1, GSAP, RALGAPA1, AP1G2, SFXN1, ZNF776, CXCR1, SMURF2, NSMCE4A, BBS7

Column: Table_1.XLSX-Table_S5-Table_S5_The_docking_score_of_XFZYD_on_ASCVD
Caption: 2−ΔCt using glyceraldehyde 3-phosphate dehydrogenase (GAPDH) as a reference gene. Primers are listed in **Supplementary Table 4**  Click here for additional data file
Genes (10): PTGS2, CXCL2, MMP9, NOS2, JUN, HSP90AA1, VEGFA, PPARG, ESR1, BCL2L1

Column: fcvm-07-592201.nxml--Gene_symbol
Caption: PTGS2, MMP9, and BCL2L1 and downregulated JUN, VEGFA, and CXCL2 in the atherosclerosis group (**Table 2**)  Differentially expressed genes (DEGs) that overlapped with potential therapeutic targets of Xuefu Zhuyu decoration (XFZYD)BCL2L1MMP9PTGS2CXCL2JUNVEGFA
Genes (6): JUN, BCL2L1, VEGFA, CXCL2, MMP9, PTGS2
